Paper: PMC9833236
Gene lists read by software from the paper's tables and supplementary files (Rummagene). Names were converted to human gene symbols, whatever the organism studied; row order is not kept.

Column: mmc2.docx-5-Unnamed_0
Caption: Multimedia component 2
Genes (5): IL1B, IL6, IL6R, NLRP3, TLR4
